Paper: PMC12270988
Source: Rummagene, which extracts columns of genes from supplementary tables. Genes are given as human symbols even where the study used another organism, and not in the table's order.

Column: 12672_2025_3194_MOESM1_ESM.xlsx-S2-S2_MAGMA; 12672_2025_3194_MOESM1_ESM.xlsx-S2-Unnamed_9
Genes (31): ACTRT3, ANP32B, COL17A1, CORO2A, DLG5, EPB41L4A, FOXE1, GPR37, HAUS6, HEMGN, INSR, LRRC31, LRRIQ4, MFHAS1, MYNN, NANS, NRG1, POT1, PRSS8, SDCCAG8, SMAD3, STN1, TERT, TGFB2, TMOD1, TRIM14, TRMO, TYMS, ZNF257, ZNF429, ZNF676

Column: 12672_2025_3194_MOESM1_ESM.xlsx-S4-Unnamed_1; 12672_2025_3194_MOESM1_ESM.xlsx-S4-Unnamed_2
Genes (6): LEMD3, SAMD4A, SAXO1, SDCCAG8, SMAD3, TGFB2
